Gene lists read by software from the paper's tables and supplementary files (Rummagene). Names were converted to human gene symbols, whatever the organism studied; row order is not kept.

Genes (10): F8, F9, F3, F11, F2, F7, F10, ATP5PF, F5, F12
Column: mmc17.xlsx-Sheet1-Unnamed_28; mmc15.xlsx-Sheet1-Unnamed_28
Caption: Supplemental Table S4

Paper: PMC9112007
